Paper: PMC5896562 (part 39 of 67)
Gene lists read by software from the paper's tables and supplementary files (Rummagene). Names were converted to human gene symbols, whatever the organism studied; row order is not kept.

Column: NIHMS882515-supplement-Supp_Table_4.xlsx-GSEA_Genesets_Analyzed-COX17
Caption: to annotate differentially enriched biological pathways (Fig. 2b, c, Extended Data Fig. 4, and **Supplementary Table 4a–f**)
Genes (858): AASS, ABCA2, ABCA3, ABHD2, ABL1, ACADS, ACP1, ACP2, ACTN4, ACVR2A, ADAM11, ADAMTS12, ADIPOR1, ADK, ADM, AEBP1, AHNAK, AHNAK2, AHR, AIP, AKAP10, AKAP12, AKAP13, AKR7A3, AKT3, ALDH3B1, ALG2, ALG8, ALKBH1, ALMS1, AMPD3, ANAPC1, ANKEF1, ANLN, ANO3, ANP32A, APC, APLP2, APOBEC3B, APOE, APOM, APOOL, ARAP1, ARHGDIB, ARHGEF3, ARHGEF7, ARMC8, ARMCX1, ARPC5, ARRB1, ARSA, ARSB, ATF2, ATF5, ATP11A, ATP1B3, ATP2A3, ATP2B1, ATP2B4, ATP5F1E, ATP5MC2, ATP6V1C1, ATP9A, ATRX, ATXN10, AURKA, AURKAIP1, B3GALNT1, B4GALNT4, B4GALT5, BANF1, BAZ1A, BBIP1, BCCIP, BCKDHB, BCL2L11, BHLHE40, BNIP2, BOP1, BRAF, BRCA1, BRCA2, BRD8, BTRC, BUB1B, BUB3, C2CD5, C4orf33, C5, CALM3, CAMKK2, CAPG, CAPRIN2, CARD10, CASP3, CAST, CBX1, CBY1, CCDC71, CCDC88A, CCN2, CCNB1, CCNB2, CCND1, CCNH, CCPG1, CCT3, CD59, CDC42EP2, CDC42EP3, CDC6, CDH3, CDK2, CDK2AP1, CDK4, CDK5RAP2, CDK6, CDKAL1, CDKN2A, CEBPB, CELF2, CELSR2, CENPF, CENPW, CHAF1A, CHI3L2, CHST11, CISD1, CITED1, CITED2, CKAP2, CLDN14, CLN3, CLN5, CLN6, CLTA, CMIP, CNBP, CNP, CNTLN, COBLL1, COG2, COG8, COL11A2, COL18A1, COL5A2, COL6A1, COPB1, COPZ1, COQ5, CORO1B, CPA2, CPEB4, CPED1, CRAMP1, CREB5, CRK, CROT, CRYZ, CS, CSNK1E, CSNK2A1, CSNK2B, CSPG4, CSRP2, CSTB, CTBP1, CTH, CTR9, CTSH, CTSV, CUL2, CXCR4, CYB561A3, CYFIP2, CYP26B1, DAD1, DCAF4, DCAF8, DCK, DCT, DCTPP1, DDAH2, DDHD2, DDIT4, DDX17, DECR1, DEDD2, DENND4A, DESI2, DHCR7, DHRS2, DIAPH2, DKK3, DMPK, DNAJA1, DNAJA4, DNAJB1, DNAJB6, DNM1L, DNM3, DOP1B, DPCD, DPH2, DPM1, DPYSL2, DRAP1, DTYMK, DUSP2, DUSP5, DUSP6, DYNLT1, DYRK1A, E2F3, E2F5, E2F6, ECD, ECH1, EDEM1, EDF1, EEF1E1, EFNA3, EFTUD2, EGR1, EID1, EIF4E2, EIF4G3, EIF5, EIF5A, ENO1, ENPP3, ERCC4, ESF1, ETS1, ETV4, ETV5, EXOSC10, EXOSC2, EXT1, F12, FAAP24, FABP5, FAM117B, FAM131A, FAM162A, FAM43B, FANCD2, FASN, FBN1, FBXL7, FBXO33, FBXO6, FEN1, FIRRM, FKTN, FLNA, FN1, FOXD2, FOXD3, FRZB, GALK1, GAREM1, GARRE1, GAS2L3, GAS6, GBE1, GCA, GCSH, GDPD1, GFPT2, GINS3, GIT2, GJA1, GLIPR2, GLUD1, GMFG, GMNN, GMPS, GNA11, GNAI1, GNAO1, GNG10, GOLGA2, GOLGA4, GOLIM4, GP5, GPAM, GPRIN1, GPSM2, GRIN2B, GRN, GSN, GSTM2, GTF2H1, GUK1, GYS1, HBEGF, HBP1, HDAC1, HDAC10, HDAC2, HDAC3, HDAC4, HDLBP, HELLS, HERC1, HES6, HGS, HIF1A, HIGD1A, HINT3, HLA-B, HLA-DMB, HLA-DPB1, HLA-E, HMGB3, HMGCS1, HNRNPA1, HNRNPD, HNRNPK, HOOK2, HOXD10, HPRT1, HSD3B7, HSP90AA1, HSP90AB1, HSP90B1, HSPA2, HSPH1, HTRA1, HUNK, ID1, IDH3G, IFIT3, IFNGR1, IFNGR2, IFT57, IFT81, IGBP1, IGF2R, IGFLR1, IKBKG, IL6R, IL7R, ILF2, IMMT, INHA, INSIG2, INSR, IPO5, IPO7, IRF1, IRS1, ISG20, ITGAV, JAKMIP2, JPT1, JUN, KALRN, KAT2B, KCNMB4, KCNN4, KCTD11, KDELR1, KIF11, KIF1A, KIF20A, KIF22, KIF9, KIFC1, KLK6, KPNA2, L3MBTL1, L3MBTL2, LAMP1, LARP4, LCA5, LCP1, LGALS8, LGMN, LHFPL2, LIMCH1, LMCD1, LONP2, LPIN2, LRFN3, LRIG1, LRIG2, LST1, LYN, LYPLAL1, MADD, MAF1, MAFF, MAG, MAGEB2, MAGT1, MAN1A2, MAP1LC3B, MAP3K20, MAP3K7, MAP4K1, MAP4K4, MAPK12, MASTL, MAT2B, MATR3, MAVS, MBD2, MBNL1, MCM6, MCTS1, MDFIC, MDH1, MEA1, MECOM, MED1, MED26, MED4, MERTK, MEST, MFN2, MKNK2, MLH3, MMP11, MMP14, MNS1, MORC4, MPHOSPH9, MRPL42, MRPL52, MRPS15, MRPS18A, MSANTD3, MT1G, MTA3, MTAP, MTRF1, MTTP, MVD, MX1, MXD1, MYC, MYL6, NAB2, NADSYN1, NAE1, NASP, NAXE, NCAPD2, NCK2, NDRG1, NDUFA8, NDUFB2, NDUFB3, NDUFB5, NDUFB6, NDUFB7, NEDD4, NEDD4L, NEIL3, NENF, NFATC2, NFE2L1, NFIB, NFS1, NID2, NKX3-2, NLE1, NMB, NOL4L, NOL9, NOLC1, NOP14, NPC2, NPM1, NPR3, NRDC, NRIP1, NSD1, NSG1, NT5E, NUCB1, NUCLEOLIN, NUDT14, NUDT4, NUP54, NUP58, NUP93, NUSAP1, OAF, OAZ1, OGT, OPRD1, ORC6, ORMDL2, P2RY1, PAICS, PAIP1, PALLD, PAM, PAM16, PAPLN, PAPOLA, PARP1, PARP12, PAWR, PBX1, PCYT1A, PCYT1B, PDCD2, PDE4DIP, PDE6D, PDE8A, PDGFC, PDGFD, PDIA4, PDK1, PDLIM7, PDSS1, PDXK, PEA15, PEF1, PELI1, PEPD, PER1, PEX19, PHF11, PHGDH, PHLDA3, PIGB, PIGF, PIK3CA, PIK3R2, PIP4K2C, PKMYT1, PKN2, PLA2G4A, PLAUR, PLCG1, PLCL1, PLEKHA3, PLEKHG5, PLIN2, PLK1, PLOD1, PLSCR1, PMAIP1, PMF1, PML, PMM2, PMP22, PMS1, PNPLA2, PNRC1, POLR1C, POLR2L, POMZP3, POP1, PPA2, PPM1G, PPP1R3B, PPP1R3D, PPP1R7, PPP1R8, PPP2CA, PPP2R5B, PPP2R5E, PPP4R2, PRDX5, PREX1, PRKACB, PRKAR1A, PRKCD, PRKCSH, PRKD2, PRKD3, PRRX1, PRSS35, PRUNE1, PSEN2, PSMB4, PSMB5, PSMB7, PSMB8, PSMB9, PSMC1, PSMC3IP, PSMC6, PSMD11, PSMD2, PSMD6, PSMD7, PSMD9, PSMF1, PTBP1, PTGES2, PTP4A2, PTPA, PTPN11, PTPRE, PTPRK, PTS, PTTG1IP, PUDP, PURB, PXDN, PXMP2, QKI, RAB11FIP5, RAB22A, RAB32, RAB9A, RACGAP1, RAD50, RAD51C, RALA, RARG, RARRES1, RB1, RBM14, RCL1, REC8, RECQL4, REL, RELA, RELB, RFXANK, RGS12, RHBDL3, RHOB, RICTOR, RINL, RIPK2, RNASE4, RNF144B, RNF2, ROBO1, RPL30, RPL7, RPL8, RPP40, RPS19, RPS24, RPS6, RPS6KA3, RPS6KC1, RPUSD2, RRBP1, RRM2, RRP9, RSKR, S100A10, S100A4, SAC3D1, SALL4, SAMTOR, SAP30, SC5D, SCUBE1, SDCBP2, SEC11C, SEC14L5, SEC23B, SENP6, SERBP1, SERF2, SERPINF1, SESN3, SESTD1, SET, SETMAR, SFRP2, SFXN1, SIN3A, SIRPA, SIRT1, SIRT4, SLC10A3, SLC11A2, SLC20A1, SLC22A15, SLC25A12, SLC25A3, SLC25A39, SLC26A11, SLC2A10, SLC33A1, SLC35A1, SLC35C1, SLC38A10, SLC39A7, SLC40A1, SLC6A6, SLC6A8, SLC7A5, SMARCD1, SMC1A, SMC4, SMU1, SMURF1, SNAP25, SNAPC2, SNN, SNRK, SNRPA1, SNRPD1, SNRPE, SNRPG, SNTB2, SNX14, SNX2, SNX22, SOCS3, SOD1, SON, SORBS2, SORD, SOX4, SPCS2, SPP1, SPRED2, SPTAN1, SPTBN1, SPTBN2, SQSTM1, SRC, SRGAP1, SRGAP2, SRM, SRSF10, SRSF2, SRSF6, SSBP2, STAT1, STAT2, STAU1, STAU2, STK17A, STK24, STK25, STK3, STS, SUFU, SUN1, SUPV3L1, SYN3, TACC1, TADA2A, TAF11, TAF8, TANC1, TBC1D31, TBC1D9, TBCA, TBP, TCEAL9, TCERG1, TCF3, TEAD1, TERF2, TGFA, TGFB2, TGFBRAP1, TGIF1, THOC7, THUMPD3, TIAM1, TIMELESS, TIMM13, TIMM9, TIRAP, TK1, TLK1, TLR2, TMEM107, TMEM158, TMEM50B, TMPO, TNC, TNFAIP3, TNFRSF12A, TOM1, TOMM20, TOMM70, TOR1AIP2, TP53, TP73, TPM4, TPP1, TRADD, TRAF2, TRAF3, TRAF5, TRIM22, TRIM9, TRPM2, TRPV4, TSC1, TSC2, TTC33, TTK, TTYH1, TUBA1A, TUBA8, TUBB2B, TUBGCP3, TWF2, TXNIP, TYMS, UBE2G2, UBE2N, UBE2V1, UBE2V2, UBL3, UBN2, UGDH, UQCRC2, UQCRQ, UTP23, UTP6, VAMP2, VCL, VLDLR, VPS13B, VPS41, VWF, VXN, WARS1, WDR90, WDR91, WDSUB1, WIPI1, WNK3, XPO6, XRCC3, YIPF5, ZBTB14, ZBTB7A, ZDHHC12, ZDHHC2, ZFAND6, ZFP36, ZMAT5, ZMYND10, ZMYND19, ZNF235, ZNF263, ZNF274, ZNF318, ZNF35, ZNF404, ZNF521, ZNF563, ZNF571, ZNF641, ZNF738, ZNF771

Column: NIHMS882515-supplement-Supp_Table_4.xlsx-GSEA_Genesets_Analyzed-COX6A1
Caption: to annotate differentially enriched biological pathways (Fig. 2b, c, Extended Data Fig. 4, and **Supplementary Table 4a–f**)
Genes (837): AAAS, ABCB7, ABCC5, ABCE1, ABHD2, ABHD5, ACADM, ACAT1, ACSL1, ACSL3, ACTN1, ACTR2, ADAM10, ADAMTS18, ADAMTS4, ADCY7, ADD3, ADIPOR2, ADRA2B, ADSS1, AFG2B, AGL, AGRN, AIMP2, AK2, AKR1A1, ALDH18A1, ALDH2, ALG12, ALG3, ALOX15, AMD1, AMIGO2, AMPD3, AMPH, ANKH, ANP32A, ANXA1, ANXA11, AOPEP, AP1G1, AP3B1, AP3M1, AP3S1, APAF1, APOC1, APOE, APP, ARAF, ARFGAP1, ARFIP2, ARHGAP19, ARHGAP26, ARHGAP35, ARMC1, ARMCX6, ARNT2, ARPC5, ASNS, ASS1, ATP10D, ATP2A1, ATP2B1, ATP2B4, ATP6V0B, ATP6V1A, ATP6V1B2, ATP6V1D, ATP7A, AURKA, B4GALT4, BAG5, BAMBI, BAX, BBLN, BBS4, BCL2, BIRC5, BLZF1, BNIP3L, BORA, BRD1, BRD2, BSG, BTG2, BTG3, CACNB1, CALU, CAMKK2, CAMSAP2, CAMTA1, CAPZB, CARNMT1, CASP3, CAVIN1, CBL, CBS, CBX1, CBX4, CCDC181, CCNA2, CCNE2, CCNH, CCSAP, CD276, CD46, CD47, CD81, CDC20, CDC25A, CDC42SE2, CDC50A, CDC6, CDCA8, CDH1, CDH3, CDK11A, CDK14, CDK2, CDK6, CDKN2A, CDKN2B, CDKN2C, CEBPB, CEBPD, CECR2, CELSR2, CELSR3, CENATAC, CENPC, CENPN, CEP250, CERT1, CFAP410, CHI3L2, CHML, CHMP1A, CHMP2B, CHMP7, CHPF2, CHRNA5, CHST11, CHST2, CHSY1, CIAO2B, CIB1, CITED2, CITED4, CLCN3, CLPTM1, CLTA, CNBP, CNIH1, CNOT6L, COL3A1, COL5A2, COL6A1, COPS8, COX8A, CPM, CRIP1, CRKL, CSGALNACT1, CSNK1A1, CSNK1D, CSTB, CTCF, CTIF, CUL3, CX3CL1, CXCR4, CYB561A3, CYB5R2, CYC1, DAAM1, DAP, DAZAP2, DBP, DCBLD2, DCK, DCLK2, DDIT3, DDX11, DENND1A, DHCR7, DHRS7, DLG5, DLGAP5, DMC1, DMPK, DNAJA2, DNAJC1, DNM1, DNMT1, DOCK7, DPF2, DPM2, DPP3, DPY30, DPYSL2, DPYSL3, DSCAM, DTX2, DTX3, DUSP1, DUSP11, DUSP2, DUSP3, DUSP6, DYNLT2B, ECHDC2, EID2, EIF3F, EIF4EBP1, ELAVL1, ELL2, ELMO1, EMC4, ENO2, ENPP1, ENPP4, EPB41L1, ERCC1, ERCC6, ERCC6L, ERO1A, ETNK1, ETV1, EVL, EXO1, EXOC5, EZH2, EZR, F11R, FAM174B, FAM20C, FAM3A, FAM81A, FBLN1, FBXL2, FBXL3, FBXO22, FCGRT, FCRLA, FDPS, FEN1, FGD6, FGFR1, FHL2, FMNL2, FOS, FOXD1, FOXD3, FOXK1, FREM1, FSTL3, FUT4, FXYD3, FZD2, GAA, GADD45B, GALE, GALNT12, GAMT, GAPDH, GBA2, GBP1, GCNT2, GFPT1, GGH, GLA, GLB1L2, GLRX, GMNN, GNA12, GNG11, GNL1, GNPDA1, GOT2, GP5, GPATCH4, GPD1L, GPR137B, GRHL1, GSK3B, GSTM3, GTF3C5, GTSE1, H1-2, H2AC4, H2AC8, H2BC12, H2BC21, H3C2, H4C5, HAS2, HAT1, HBS1L, HDAC11, HDAC9, HDDC2, HEBP1, HECTD1, HERPUD1, HES6, HEYL, HINT1, HIP1, HLA-B, HLA-DMB, HMBS, HMGB1, HNRNPA1, HNRNPM, HOXA13, HPRT1, HSD17B8, HSP90AB1, HSP90B1, HSPA14, HTRA1, HYAL1, ICAM1, ICAM2, IDNK, IDS, IFI6, IFT25, IGFBP2, IGFBP5, IKBIP, IL10RB, IL23A, ILF2, ILF3, IMP3, INF2, INTS6, IRF4, ISCA1, ISG20, ISL2, ITGA2, ITGA7, ITGB1, ITGB6, ITPKC, JAG2, JPT1, JUNB, KARS1, KCTD12, KCTD14, KCTD5, KIF20B, KIF2A, KIT, KLF6, KNL1, KPNA1, KPNB1, LAMA1, LAMA4, LAMP2, LGALS1, LGALS3BP, LIMD1, LIPA, LLGL1, LMNB1, LPCAT3, LPCAT4, LRATD2, LRCH1, LRIG3, LRP12, LYN, MACF1, MAD2L1, MAD2L2, MAGIX, MAP3K1, MAP3K11, MAP3K8, MAP4K3, MAP4K5, MAPKAPK2, MAPRE3, MARK2, MARK4, MAST2, MATCAP2, MCF2L, MCL1, MCM5, MDC1, MDK, MED17, MED20, MED28, MED6, METTL9, MFAP2, MID1, MKNK1, MLLT1, MOAP1, MOCS2, MOSPD1, MPPED2, MRPL33, MRPL34, MRPL51, MSH6, MSRB3, MSX1, MTHFD2, MTHFR, MTUS1, MXD1, MXD4, MYBBP1A, MYC, MYH9, MYO10, MYO1D, MYO6, NADK, NAE1, NAGK, NANOS1, NAPG, NCKAP5, NDUFAF3, NDUFB3, NDUFB9, NEK2, NEK7, NFATC2IP, NFE2L1, NFE2L3, NFS1, NFU1, NGFR, NHERF1, NID2, NIPSNAP3A, NOD2, NOLC1, NONO, NOVA1, NPM3, NR3C1, NRM, NT5E, NTPCR, NUCB2, NUDT6, NUFIP2, NUP155, NUP160, NUP54, NUP58, NUP62, OGFRL1, OTULINL, PAK5, PALLD, PAM, PAN2, PARP8, PAX8, PBK, PBX2, PCK2, PCYT2, PDE3B, PDE4B, PDE8A, PDGFA, PDGFC, PDHB, PDIA6, PDK4, PDPK1, PDS5B, PEA15, PER2, PFDN1, PFN2, PHC2, PHC3, PHF12, PHGDH, PHKA2, PIF1, PIK3CB, PIK3R1, PIK3R3, PIKFYVE, PIM1, PIM2, PIP4P2, PITPNM1, PLAAT4, PLCE1, PLD3, PLEKHA8, PLEKHG5, PLEKHH1, PLK1, PLK4, PLLP, PLOD1, PLPP3, PLXNA1, PLXNB1, PMF1, PML, PMP22, PMPCB, PNP, POLE, POLE3, POLE4, POLG, POLG2, POLR2J, PON2, POR, POU2AF3, PPAN, PPIA, PPM1F, PPP1R8, PPP2R2C, PPP2R5A, PPP2R5C, PPP3CB, PRC1, PREX1, PRICKLE1, PRIM2, PRKAR1B, PRKCA, PRKRIP1, PRMT2, PROS1, PRPF31, PSEN1, PSMB10, PSMB4, PSMB5, PSMB6, PSMB9, PSMC3IP, PSMD1, PSMD10, PSMD8, PSME3, PSMF1, PSMG4, PSPC1, PTP4A2, PTP4A3, PTPN18, PTPRD, PTPRO, PTTG1, PVR, PXDN, PYGO2, QPRT, RAB23, RABGAP1, RAN, RANGAP1, RARRES1, RASA1, RASGRP3, RB1, RBFOX1, RCC1, RDX, RECQL, RELA, REPIN1, RERE, RFC5, RGS2, RHOBTB1, RIDA, RIPK1, RIPOR2, RMI2, RND1, RNF111, RNF114, RP2, RPL12, RPL13, RPL15, RPL23, RPL26L1, RPL27A, RPL36A, RPLP2, RPP14, RPP38, RPS20, RPS21, RPS25, RPS6KA5, RSAD1, RTF2, S100B, SACK1G, SAP18, SAT1, SAXO6, SCG5, SCUBE2, SDC2, SDC4, SDHB, SEMA3B, SEMA6D, SERP1, SESTD1, SF3B2, SF3B3, SFRP1, SHMT1, SIAH1, SIK1, SIK2, SIK3, SINHCAF, SIRT5, SKP1, SLC1A1, SLC20A1, SLC23A2, SLC3A2, SLC50A1, SLC7A5, SLC7A6, SLPI, SMAD4, SMARCA1, SMARCE1, SMPD1, SNAPC1, SNAPC4, SND1, SNRK, SNRNP40, SNRPD2, SNRPF, SNTB1, SNX1, SNX10, SNX27, SNX6, SOCS3, SOD3, SON, SORBS2, SORBS3, SOX13, SOX21, SP1, SP110, SPC24, SPHK1, SPINT1, SPON2, SPR, SRSF12, SRSF3, SRSF5, SRSF6, SSPN, SSR3, STAT3, STAT5B, STC1, STK36, STK4, STON1, STT3A, SUPT4H1, SUPT5H, SUPT7L, SYCE2, SYNGR2, TADA2A, TAF1L, TAP2, TARBP2, TARS2, TATDN2, TAX1BP3, TBC1D1, TBC1D30, TBPL1, TCF4, TCF7L2, TCIRG1, TCOF1, TEAD4, TFAP2A, TFDP1, TFPI2, TGFBR2, TGIF2, THAP6, THEMIS2, TIMM10, TIMM23, TIPIN, TLCD3A, TLE5, TLK2, TLR6, TM7SF3, TMCO1, TMED10, TMEM131L, TMEM14A, TMEM186, TMEM54, TMOD2, TMSB10, TMT1A, TNC, TNFAIP3, TNFRSF25, TNFSF10, TNPO1, TNPO3, TNRC6B, TOB2, TOGARAM1, TOMM40, TOP2A, TP53, TP73, TPD52, TPM1, TPM2, TPRKB, TPT1, TRADD, TRAF3, TRAF6, TRAFD1, TRAK2, TRIB2, TRIB3, TRIM16, TRIM27, TRIM28, TRIM7, TRIP10, TRPM2, TSSC4, TUBB3, TUBB6, TUBG2, TUBGCP2, TUT4, TXN, TXNL1, U2AF1, UBA52, UBE2C, UBE2D1, UBE2D2, UBE2L6, UBFD1, UBQLN4, UBTD2, UGCG, UPF1, UQCR11, UQCRFS1, UQCRH, USF2, USP15, USP16, USP34, UTP18, UTP25, UXS1, VASH1, VCAN, VCP, VDAC3, VDR, VEGFA, VPS37A, VPS9D1, WAC, WDR62, WFS1, WRNIP1, XK, XPO4, YBX1, YKT6, ZBTB24, ZBTB37, ZBTB43, ZBTB7B, ZDHHC17, ZFP36L2, ZFR, ZMYND11, ZMYND19, ZMYND8, ZNF135, ZNF136, ZNF148, ZNF22, ZNF260, ZNF274, ZNF34, ZNF384, ZNF493, ZNF503, ZNF552, ZNF593, ZNF707, ZNHIT6, ZSWIM6, ZZZ3

Column: NIHMS882515-supplement-Supp_Table_4.xlsx-GSEA_Genesets_Analyzed-LONP1
Caption: to annotate differentially enriched biological pathways (Fig. 2b, c, Extended Data Fig. 4, and **Supplementary Table 4a–f**)
Genes (821): A2M, AAMDC, AASS, AATF, ABCA2, ABCB6, ABCC1, ABCF2, ABHD3, ABITRAM, ACAD9, ACP5, ADAMTS13, ADAP1, ADCY7, ADD3, ADGRG6, AGFG2, AGPAT1, AGPAT3, AK4, AKAP1, ALCAM, ALG10, AMPD2, ANAPC10, ANAPC13, AP4B1, APAF1, APBB1, APC, ARF6, ARFIP2, ARHGEF1, ARHGEF2, ARHGEF6, ARHGEF9, ARLN, ARSJ, ARVCF, ASB2, ASL, ASNS, ASPA, ASPSCR1, ASXL1, ATG2B, ATG4D, ATIC, ATP2A2, ATP2B1, ATP2B4, ATP2C1, ATP5MC1, ATP6V1G1, ATP8A1, ATRNL1, ATRX, ATXN7L3B, AZGP1, B4GALT1, BAALC, BAG2, BAG4, BAMBI, BCAP31, BCCIP, BCL2, BCL7A, BEX1, BIK, BIRC5, BLM, BLMH, BNIP1, BNIP3, BRF1, BRMS1, BTG1, BTG2, BTG3, BUB1, BUB1B, BUD23, C1GALT1, C1QTNF1, C1orf54, C2, C21orf91, CACNA2D1, CACNB2, CAND1, CAV2, CBFA2T2, CBL, CBLB, CCAR2, CCDC88A, CCNA2, CCNG2, CCNT1, CCNY, CCS, CCT4, CD109, CD59, CD70, CDC20, CDC25A, CDC25B, CDC25C, CDC42, CDC42BPA, CDC7, CDCA3, CDCA5, CDCA7, CDH1, CDH13, CDH2, CDH3, CDK1, CDK11B, CDKN1A, CDKN1B, CDKN2A, CDKN2B, CDKN2C, CDKN2D, CELSR3, CENPE, CENPL, CENPN, CEP128, CEP290, CEP55, CERS2, CFAP263, CHMP1A, CKAP5, CKS1B, CLCN2, CLDN11, CLIC1, CLIC4, CLP1, CNNM3, CNOT3, CNP, CNPY2, COL25A1, COL5A2, COL6A2, COMT, COPB2, COPS9, COPZ2, CORO2B, COX11, CPSF6, CREM, CRK, CSE1L, CSPG4, CSPG5, CSRNP1, CTH, CTNNAL1, CTNNBIP1, CTTN, CUL7, CUTA, CX3CL1, CXCR4, CYB5R1, CYP51A1, CYTH1, DAB2, DAXX, DBT, DCUN1D1, DDAH1, DDX19B, DDX23, DEGS1, DEPTOR, DERL1, DFFA, DHCR24, DHX16, DHX29, DKC1, DLC1, DMD, DMPK, DMXL1, DNAH9, DNAJB1, DNAJB6, DOHH, DPM3, DPY19L2, DPYSL2, DRAM1, DTL, DTYMK, DUSP1, DUSP2, DYNLT1, E2F1, E2F2, ECHDC2, ECM1, EDIL3, EFHD1, EGR1, EID2, EIF1, EIF2B4, EIF2S2, EIF3B, EIF4E2, EIF4G1, EIF5A, EMC2, EMP2, ENPP2, ENSA, EPHB2, EPHB3, ERAP2, ERBIN, ERCC2, ERCC5, ERCC8, ERGIC1, ERMP1, ESCO2, ETFB, ETS2, ETV6, EVI2A, EXT1, EZH2, FABP5, FADD, FAF1, FAM171A1, FAM234B, FASTK, FAXDC2, FBL, FBXO6, FEN1, FGD3, FGFR3, FGL2, FICD, FN1, FOLH1, FOXC1, FOXD3, FRMD3, FTH1, FTO, FXR1, FYN, GAK, GAL, GALK1, GALM, GALNT6, GBE1, GCH1, GCLM, GCSH, GDF11, GEM, GFPT1, GFPT2, GGA2, GGT1, GINS1, GIT2, GJC1, GMPPB, GNAI3, GNAS, GNG11, GNG2, GNL3, GOLGA3, GOLGA8B, GPM6A, GPRASP1, GRID2, GRK6, GRN, GSK3B, GSPT1, GSTA1, GSTP1, GTF2H1, GTF3C4, GTPBP10, GULP1, HACL1, HCCS, HCFC1R1, HCLS1, HDAC3, HDAC5, HDLBP, HEG1, HIGD1A, HINT1, HMGB2, HMGB3, HMMR, HNMT, HNRNPD, HNRNPU, HOXA10, HOXD11, HOXD3, HROB, HS6ST1, HS6ST2, HSD17B11, HSD3B7, HSP90AA1, HYAL2, ICAM3, ID3, IDH2, IFI16, IFI27L2, IFI6, IFIH1, IFITM1, IFRD1, IFT57, IFT74, IGFBP4, IGIP, IL12RB2, IL17RC, IMP3, INO80D, IRF1, IRX3, IRX5, ISCA1, ISOC2, ITGA6, ITGB3, JAG1, JUN, KATNB1, KBTBD4, KBTBD7, KIF18B, KIF23, KIF27, KIF2C, KIT, KLF5, KLF9, KNL1, KSR1, KTN1, LAMB2, LARGE1, LBH, LENEP, LEPR, LGMN, LGR5, LHPP, LIMK2, LLGL1, LMAN2L, LMF1, LMO7, LNPEP, LOX, LPAR1, LPCAT1, LTBP4, LY6E, LY96, MAEA, MAFK, MALT1, MAML2, MAN1C1, MAN2A2, MAPK13, MAPK8IP1, MAPKAPK3, MAPRE2, MARCKSL1, MARS2, MBOAT7, MCM3, MCM4, MCM6, MCTS1, MEGF8, MEIS1, MEIS2, MELK, METAP1, MFF, MFGE8, MFSD2A, MGP, MKNK2, MKRN1, MLKL, MLLT11, MMP15, MMUT, MNAT1, MND1, MPDZ, MRFAP1, MRPL19, MRPL58, MRPS12, MSI2, MT2A, MTERF1, MTHFD2, MTIF2, MTOR, MVB12A, MXD1, MYBL1, MYCL, MYL5, MYLK, MYO1C, MYO5C, MYO6, MYO9B, NAB1, NAB2, NAE1, NAMPT, NCBP2, NDUFA5, NDUFA6, NDUFB1, NDUFV2, NEK2, NENF, NF2, NFE2L1, NFE2L2, NFE2L3, NFKB2, NFYB, NIBAN2, NIT1, NPEPPS, NPR3, NRAS, NRBP1, NRG2, NRIP3, NTHL1, NUDT9, NUMA1, NUP153, NUP88, NUP93, NVL, OAZ1, OPTN, ORC1, OSBPL11, OSMR, P2RX4, PAGR1, PAM16, PAN2, PARP12, PARP14, PASK, PBK, PCBD1, PCDHGC3, PCGF6, PCYT2, PDGFA, PDIA4, PDK2, PDP2, PEX12, PEX14, PFDN2, PFKFB3, PGK1, PHACTR2, PHF14, PHF3, PHGDH, PHLDA2, PICK1, PIK3R1, PIK3R2, PLA2G6, PLAG1, PLCB3, PLCB4, PLD1, PLIN2, PLOD2, PLPP3, PLXNB1, PMAIP1, PMEPA1, PML, PNP, PODXL, POLA2, POLE, POLE4, POLR1D, POP4, POU3F2, PPP2CA, PPP2R1B, PPP5C, PPP6R2, PRDX5, PRELID1, PRIM2, PRKAR2A, PRKCD, PRKD3, PROS1, PRPF3, PRPF38B, PRPF40A, PRR11, PRRX1, PRUNE1, PSAT1, PSEN1, PSMA3, PSMB10, PSMB5, PSMB6, PSMB7, PSMD11, PSMD2, PSMD3, PSMD9, PSTPIP2, PTCD2, PTGR1, PTPA, PTPN14, PTPRF, PUM2, PYGB, QKI, QPRT, RAB11A, RABL6, RACGAP1, RAD17, RALBP1, RAMP1, RAP1B, RASA1, RASL11B, RB1, RBBP7, RDH13, RECQL4, RELA, REX1BD, RFC2, RFLNB, RHOB, RHOBTB3, RILPL2, RIMS2, RIPK1, RNF139, RNF14, RNF145, RP2, RPA3, RPL11, RPL14, RPL31, RPL41, RPL7, RPL7A, RPLP1, RPP25L, RPP40, RPS21, RPS26, RPS27, RPS3, RPS6KA1, RPS6KA4, RPS6KA5, RRAS2, RRM1, RRS1, RWDD1, RYBP, SBK1, SCARB2, SCD, SDC1, SDHB, SEC14L2, SEC61B, SECISBP2L, SELENOP, SEMA3A, SEMA3B, SEMA4B, SERPINF1, SF3B3, SFXN5, SGO2, SH3BP4, SH3YL1, SHC1, SHMT1, SIRT1, SKA2, SKIC3, SKP2, SLBP, SLC12A2, SLC1A1, SLC22A23, SLC25A1, SLC25A13, SLC25A40, SLC30A1, SLC30A4, SLC35B2, SLC35D2, SLC37A1, SLC37A3, SLC38A1, SLC38A10, SLC38A3, SLC38A5, SLC39A8, SLC43A1, SLC45A4, SLC5A3, SLC7A5, SMAD2, SMARCA5, SMARCD2, SMDT1, SMPD4, SMURF2, SNAPIN, SNRK, SNRNP200, SNRPA, SNRPD3, SNRPE, SNRPG, SNU13, SNX1, SNX19, SNX4, SOCS4, SOX10, SPATS2, SPCS1, SPCS2, SPDL1, SPPL2B, SRC, SRPK2, SRSF4, SRSF6, SSR2, ST18, ST3GAL5, STAU1, STK3, STK38, SUFU, SULF2, SULT1A1, SUPT4H1, SUPT6H, TACC3, TAF10, TAF11, TAF1D, TANC1, TAOK1, TAP2, TAPBP, TARDBP, TBCA, TCEAL4, TCEAL9, TCF19, TDP2, TEAD3, TFDP2, TGFBR1, THAP6, TICAM1, TIMM9, TIMP3, TIPRL, TLE3, TLE5, TMEM131, TMEM131L, TMEM248, TMEM258, TMEM267, TMEM41B, TMEM97, TMPO, TMT1A, TNFAIP8, TNFRSF14, TNS1, TOB1, TOGARAM1, TOMM34, TOMM40L, TOP1MT, TOP2A, TOR3A, TP53, TP53BP2, TP53INP2, TRADD, TRAF6, TRIB1, TRIL, TRIM16, TRIM27, TRIM28, TRIM45, TSC2, TSPAN7, TSPYL2, TSPYL4, TSR2, TTC1, TTC8, TTLL12, TUBA1A, TUBB2B, TUBG1, TUBGCP3, TUBGCP6, TXNL4B, TYRO3, TYSND1, UBA52, UBA7, UBB, UBE2C, UBE3B, UBXN6, UGCG, UGDH, UGP2, UHMK1, UPF1, UQCRB, UQCRH, UROS, USP30, VCP, VDAC1, VDR, VEGFB, VIM, VRK1, VWF, WBP2, WDR4, WDR6, WSB1, WWP2, XPA, XPC, XRCC5, YBX3, YPEL2, YWHAG, ZBED4, ZCWPW2, ZDHHC24, ZDHHC4, ZEB2, ZNF132, ZNF157, ZNF331, ZNF429, ZNF516, ZNF571, ZNF738, ZNF862, ZSWIM4, ZXDC

Column: NIHMS882515-supplement-Supp_Table_4.xlsx-GSEA_Genesets_Analyzed-PPIF
Caption: to annotate differentially enriched biological pathways (Fig. 2b, c, Extended Data Fig. 4, and **Supplementary Table 4a–f**)
Genes (831): ABCC1, ABCE1, ABHD8, ABLIM3, ACAA1, ACAT2, ACSL1, ACSL4, ACTG2, ACTN1, ACTR10, ADAP1, ADCY3, ADGRA3, ADGRB2, ADGRG6, ADSS2, AGRN, AIFM2, ALDH2, ALDH4A1, ALDH9A1, ALDOA, ALS2, ANLN, ANP32E, ANXA2, APAF1, APOC2, APOD, APTX, AQP6, AR, ARHGEF10, ARHGEF12, ARHGEF26, ARHGEF9, ARID5B, ARMC9, ARPC3, ARSB, ASAP1, ASPH, ASPM, ASS1, ATAD2B, ATG4C, ATP1B1, ATP2A3, ATP2B1, ATP2B4, ATP2C1, ATP5MG, ATP5PF, ATP6V0E1, ATP6V1C2, ATP6V1F, ATP8A1, ATR, ATRX, AUP1, AZGP1, B3GALNT2, B3GNT5, BACE2, BARD1, BAX, BAZ2A, BCL10, BCL2L11, BCL2L2, BCL6, BICD1, BID, BLM, BLVRB, BMP2K, BMP8B, BNIP3L, BPTF, BRD2, BTBD3, BTG2, BUB1B, C4orf46, CA8, CABLES1, CACNB3, CALM2, CAMK2D, CAP1, CASP4, CASP8AP2, CBX4, CCL18, CCM2, CCN1, CCNB2, CCND1, CCND3, CCNF, CCNT2, CCT2, CCT8, CD200, CD46, CD55, CD74, CDC42BPA, CDC6, CDC7, CDH13, CDH19, CDK16, CDK2, CDK2AP1, CDK4, CDK8, CDKN1A, CDKN2A, CDKN2C, CDKN2D, CEBPG, CENPE, CEP135, CEP57, CETN3, CHCHD1, CHEK2, CHKA, CHN2, CHST7, CIRSR, CITED2, CKAP2, CKS2, CLASP1, CLDN14, CMAS, CMTM6, CNDP2, COL11A1, COL8A2, COMMD3, COMT, COP1, COPA, COX15, COX7B, CPE, CPSF4, CRCP, CROCC, CSNK1E, CSNK2A1, CSNK2A2, CSPG5, CTIF, CTSB, CTTN, CUL4A, CUTC, CX3CL1, CYB5A, CYFIP2, CYP4V2, CYRIB, DCAF10, DCBLD2, DDA1, DDIT3, DDX11, DDX19B, DDX54, DDX60L, DECR1, DERL3, DESI2, DGKE, DHX38, DIPK1B, DIPK2A, DISP3, DKC1, DLG3, DLG4, DLGAP4, DNAJA1, DNAJC1, DNAJC15, DNALI1, DNASE2, DNPH1, DOCK10, DPP3, DPYD, DR1, DUSP1, DUSP14, DUSP2, DUSP7, DYNC1I1, E2F3, E2F5, E2F8, ECHS1, EHD1, EIF2B2, EIF2B4, EIF2S1, EIF4G1, EIF5, EIF5A, ELK1, ELOVL7, ELP1, ENC1, ENDOD1, ENGASE, ENHO, ENTPD5, ERAP1, ERLIN2, ERMP1, ETNK1, EXO1, EXOSC8, EXTL3, EZR, FAM78A, FANCA, FARS2, FBRSL1, FBXL3, FBXL6, FBXL7, FBXO21, FBXO5, FBXW7, FGD1, FGFR1, FGFR3, FHOD1, FIGNL1, FITM2, FKBP4, FOS, FOSL1, FOXD3, FOXM1, FTH1, FUT8, FYB1, GABARAP, GADD45B, GALNT3, GARIN5A, GASK1B, GATAD2A, GATC, GBP2, GCH1, GCLC, GEMIN6, GFUS, GGH, GINS2, GJA1, GK, GLA, GLIPR1L2, GLS, GLTP, GM2A, GMFB, GNB4, GNL2, GOLGA5, GOLIM4, GPAA1, GPATCH4, GPD2, GPM6A, GPM6B, GPSM3, GPT2, GRB14, GRB2, GRINA, GRN, GRSF1, GSK3B, GSN, GTF3C3, GTSE1, GULP1, H1-3, H2AC6, H2BC5, H3C12, H4C3, HAND2, HCFC1, HCLS1, HDAC10, HDAC11, HDAC4, HDAC5, HDDC2, HDHD2, HERPUD1, HIF1A, HINT1, HMGB2, HMGB3, HMOX1, HOMER2, HOMER3, HSD17B4, HSP90AB1, HSPA13, HSPA4L, HSPA9, HSPD1, HUS1, HYAL3, IDH1, IDH3A, IFI44, IFNAR1, IGFBP4, IGFBP7, IKBKB, IL6R, IL6ST, IMPDH1, INCENP, INSIG2, IQGAP3, IRF2BP2, IRF4, IRGQ, ISG15, ISG20, ISOC1, ITGA5, ITGA6, ITGB3BP, ITM2B, ITPK1, ITPR3, JUNB, KAT2A, KATNB1, KBTBD2, KIAA1143, KIF22, KIF2C, KIF3A, KIT, KLF6, KLHL5, KLRG1, KMO, KMT5A, KNTC1, L2HGDH, LAMA2, LAMA3, LAMB2, LAMTOR3, LAMTOR5, LAPTM5, LDHB, LDLR, LDLRAP1, LGR4, LGR5, LHFPL2, LIPA, LPXN, LRBA, LRP2, LRRC59, LTBP1, LUM, LYN, LYSMD2, MACC1, MAF, MAGEA3, MANEA, MAP1A, MAP3K1, MAP3K10, MAP3K20, MAP4K3, MAP4K4, MAPRE2, MATR3, MBNL1, MBOAT1, MCL1, MCM10, MCM2, MCM3AP, MDFIC, MDK, MDM4, MEN1, MFN2, MFSD2A, MGAT2, MGST3, MICU1, MINPP1, MITF, MLANA, MLEC, MLH1, MLLT3, MMP17, MMUT, MOV10, MPP1, MPZL3, MRPS15, MSH2, MSI2, MSL3, MT1E, MTM1, MTMR12, MTMR14, MXI1, MXRA8, MYB, MYBL1, MYCBP, MYNN, MYO6, MZT1, N4BP2, N4BP2L2, NACA, NAE1, NAGA, NAPA, NASP, NCAM1, NCAPG, NCAPH, NCOA7, NDUFA1, NDUFA13, NDUFS3, NDUFV3, NES, NF1, NFE2L1, NFKBIZ, NID2, NINJ2, NIPBL, NIPSNAP1, NOCT, NOLC1, NPAS2, NRBF2, NRIP1, NRM, NSD1, NSD3, NSL1, NUDT3, NUFIP1, NUP155, NUP37, NUP58, OPLAH, OPTN, ORC1, OSR2, OTUB2, P4HA2, PABPC4, PACSIN2, PAFAH1B3, PAICS, PAIP1, PAIP2, PAM, PANK1, PARD3, PARP12, PAXIP1, PBX1, PCCA, PCK2, PCYT2, PDE3A, PDE4B, PDE7B, PDGFRA, PDHA1, PDIA4, PDK1, PDXK, PEA15, PERP, PEX16, PGGT1B, PGK1, PHACTR2, PHC1, PHF12, PHGDH, PIK3CA, PIK3R2, PINK1, PKN2, PKNOX1, PLCB3, PLEKHF1, PLOD3, PLSCR1, PLXNB3, PML, PMP22, PNN, POGLUT3, POLD1, POLR1G, POLR3D, POU2F1, PPIF, PPP1CA, PPP1R7, PPP2CB, PPP2R5E, PRC1, PRDX2, PRKAA1, PRKAB2, PRKACB, PRKAR1B, PRKAR2B, PRMT1, PROCR, PROSER2, PRR16, PSEN1, PSENEN, PSMA1, PSMA2, PSMA5, PSMB2, PSMB7, PSMB8, PSMC1, PSMD10, PSMD11, PSMD12, PSMD3, PSMD4, PSMD6, PTCD3, PTCH1, PTP4A1, PTPRM, PYCR1, PYGB, QDPR, RAB18, RAB2A, RAB4A, RAB7A, RABAC1, RABGGTA, RAD1, RAD54L, RALGPS1, RANBP6, RAP1A, RARA, RARRES1, RBFOX2, RBM4, RBM43, RBM8A, RBPJ, RBPMS, RBSN, RCAN1, RCHY1, REP15, REXO4, RFX2, RFX3, RGS3, RHEB, RIF1, RIMOC1, RIN3, RITA1, RLIM, RNASEH2A, RNF144B, RNF152, RNF19A, RNF213, RNFT2, RPA2, RPL14, RPL34, RPL37, RPL7A, RPP14, RPP38, RPS18, RPS23, RPS27, RPS27L, RPS6KA4, RPS6KB2, RRAS, RRM2, RTKN, RTL8C, RUNX1, S100A4, S100B, SAMD9, SARAF, SCAF4, SCAF8, SCN1B, SCNN1D, SDC2, SEC24A, SEC31B, SEC63, SEH1L, SELENOP, SELENOT, SEMA4F, SEMA5A, SEPHS1, SERPINB8, SFRP2, SGCE, SGSM3, SH2B2, SH3TC2, SIAH2, SIPA1, SIRT1, SIVA1, SKI, SLC11A2, SLC13A3, SLC1A4, SLC20A1, SLC27A3, SLC27A4, SLC2A4, SLC2A6, SLC2A8, SLC35B1, SLC36A1, SLC38A1, SLC3A2, SLC4A11, SLC7A2, SLC7A8, SMARCA1, SMARCD2, SMARCE1, SMC6, SMPD1, SMURF2, SMYD3, SNRPC, SNRPE, SOBP, SOD1, SOD2, SON, SORBS1, SORD, SOX4, SPIN1, SPON1, SRR, SRSF10, SRSF5, SSB, STAT3, STC2, STEAP3, STIP1, STOML1, STX1A, SUPT4H1, SUPT6H, SYNCRIP, SYPL1, SYT11, TAF10, TANK, TAPBP, TBC1D1, TCF25, TCIRG1, TCOF1, TECPR1, TERF1, TERT, TESK2, TET1, TFAP2A, TFDP1, TFRC, TGFBR1, THBS4, THOP1, TIMM13, TIMM17A, TIMM8B, TINF2, TIPARP, TK1, TKT, TKTL1, TLCD3A, TLE5, TM4SF1, TM7SF3, TMED4, TMEFF2, TMEM106C, TMEM217, TMEM87A, TNC, TNFAIP8, TNFRSF1A, TNFSF10, TNPO2, TNRC6C, TOLLIP, TOP2A, TOPBP1, TOR1A, TP53I3, TPCN2, TPD52, TPP2, TPST1, TRAK2, TRIB2, TRIM21, TRIM28, TRIO, TRIP11, TRIP13, TRIP4, TRIP6, TRNAU1AP, TRPV4, TSC2, TSC22D1, TSC22D3, TSPAN31, TSPYL2, TST, TTBK2, TUBB2A, TXNIP, TXNRD1, TYMP, TYMS, TYW5, UBB, UBE2H, UBE2L6, UBE2M, UBE2N, UBR5, UCHL5, UCP2, UGDH, UMPS, UPP1, USP1, USP16, USP49, USP9X, VPS4B, VPS52, VWF, WEE1, WFS1, WIPF1, WIPI1, WWP2, YJU2, YKT6, YPEL1, YWHAB, YWHAH, ZBTB11, ZBTB38, ZBTB8A, ZBTB8B, ZC3H3, ZFP36L1, ZFX, ZNF117, ZNF148, ZNF202, ZNF22, ZNF24, ZNF362, ZNF418, ZNF593, ZNF704, ZNF785, ZNF830, ZNF91, ZNF93, ZP3
